Paper: PMC11726793
Gene lists read by software from the paper's tables and supplementary files (Rummagene). Names were converted to human gene symbols, whatever the organism studied; row order is not kept.

Column: mmc3.docx-0-genes; mmc3.docx-1-genes
Genes (53): AHCY, AKR1C1, AKR1C3, ANXA4, ATF4, ATG5, BMAL1, CBS, CCL5, CCT3, CCT4, CCT5, CCT6A, CLTB, DAZAP1, DCAF8, DPYSL2, EGLN1, EIF4A1, ENO1, FASN, FZD7, GPX3, GSTZ1, HMGN1, HSPB1, KDM3B, LPIN1, MAP4, MAPK1, MYC, MYH10, NACA, NF2, NOTCH2, NQO1, PIR, PLIN2, POR, PRDX1, PRDX6, PSMD8, QSOX1, RELA, RIPK1, RPLP0, RPS2, RPS7, SNRPD1, TRIM28, TXNRD1, UBE2D3, WTAP
